Paper: PMC5685313
Gene lists read by software from the paper's tables and supplementary files (Rummagene). Names were converted to human gene symbols, whatever the organism studied; row order is not kept.

Column: npjgenmed201635.nxml--Gene_symbol
Caption: once in each of the five outer cross-validation folds (Figures 2b,c) and listed in **Table 2**  Description of the eight highest ranked SNPs by the present study, ordered according to Figure 2cSTXBP5LPROK2|RYBPSMUG1ARHGEF12GLI3ABCA1CTNNBL1
Genes (6): ABCA1, ARHGEF12, CTNNBL1, GLI3, SMUG1, STXBP5L
